Paper: PMC11526042
Gene lists read by software from the paper's tables and supplementary files (Rummagene). Names were converted to human gene symbols, whatever the organism studied; row order is not kept.

Column: main.nxml-Table_1-Gene
Genes (9): DICER1 RASA1 CTC1 DMD TP53 ZEB2 RPL30 NGLY1 PRKDC
